Source: Rummagene, which extracts columns of genes from supplementary tables. Genes are given as human symbols even where the study used another organism, and not in the table's order.

Genes (129): ACSS1 ADCYAP1 AGPAT3 AKT3 ARPP19 ATP5IF1 BGN CAPZB CCL19 CD83 CENPK CENPW CHP1 CISH CREBBP CTH CTNNA3 CXCR4 CYC1 DCAKD DCT DHFR DHH EIF2S1 EIF5 F12 F2R FBLN5 FMO1 GAS2L1 GATA6 GCDH GPC3 GPNMB GRIK1 GTF3C5 HADHA HAUS2 HCFC1R1 HOXB2 HPRT1 HSD11B1 HSP90B1 IFNGR1 IGFBPL1 JAK2 JAM2 KIF5B KLF3 KLF4 L3MBTL4 LGALS3 LGALS9 LHFPL1 LIG3 LIN52 LOXL2 LRRC8C MACROH2A1 MAGED2 MCFD2 MFN2 MFNG MLF1 MT-ND3 MYADM MYH9 MYLK NCF4 NDUFB7 NEXN NHSL2 NOTCH4 NPC1 NUPR1 OAT OSTF1 P3H4 PAFAH1B3 PARN PARVA PCDH9 PFKP PHLDA2 PIGN PKIB PLK2 PLTP PPM1B PPP2R1A PRAF2 PRKCQ PRPS1 RAD1 RARS1 RELN RGS10 RHOU RNF25 RNH1 RPL15 RPL17 RPL18 RRM2 SELENOW SEM1 SEMA4D SLC25A3 SMURF2 SPCS1 SPINT2 SSB STING1 SYNPO TCTA TECR TK2 TKTL1 TMEM176A TMEM176B TNRC6A TPBG TRADD TSC22D1 TSLP TYMS VAV3 WBP1 YBX1
Column: pnas.2322203121.sd15.xlsx-Sheet1-Unnamed_124

Genes (133): ACTB ADGRF5 ADGRG1 AIFM1 ALOX15 ANAPC1 APP ARHGDIB ASNS ASS1 ATAD2 ATP5MC1 ATP7A BAZ2A BCL2L1 CALU CASP6 CCNE1 CCNG1 CD151 CD38 CDC123 CDC23 CDC6 CDCA8 CNPY2 COX4I1 COX6B2 CRAT CSTF3 CXCR5 DHFR DIO3 ECHDC2 EEF1D EIF1 ELOF1 ENO3 EPB41 F11R F13A1 FBN1 FDFT1 GCLC GIPC2 GJA1 GLA GNG5 GORASP1 GRIK3 HES1 HOXB3 HSP90AA1 HSPE1 IGF1 IGFBP2 IL4 KCNJ10 KIF11 LBP LBR LEFTY2 LGALS9 LIMK1 LRP2 LSM4 LSR LY6E MAP4K1 MCL1 MCM4 METTL9 MGAT2 MSI2 MT-ND4 NDRG1 NLGN3 NPFFR2 NPM1 NPTX1 NTHL1 NUP50 PAQR6 PARP14 PDLIM5 PI16 PIM2 PKLR PLA2G4A PLSCR1 PPP1R14A PPP2R1B PREP PRLR PRMT5 PRR13 PSMB10 PSME3 PSMF1 PTPRG RGS19 RHOF RIPK1 RPL23 RPL3 RPL7 RPLP0 RPS11 RPS5 RSPO1 SAT1 SEMA4F SFXN1 SIVA1 SLC16A3 SNRPG SNX6 SRSF2 TBL1X TCN2 TFF2 TGFB1 TMEM50A TMSB4X TOMM40 TOR1AIP2 TPPP3 UBE2E3 UCP2 UQCR10 UQCRFS1 VAV2 YWHAE
Column: pnas.2322203121.sd15.xlsx-Sheet1-Unnamed_125

Genes (137): ACAA2 ACTG1 ADAMTS5 ADD3 ANAPC11 ANG AQP3 ATP5PO ATRN BPGM BPHL BZW2 CAPRIN1 CAPZA2 CASP3 CBLB CD53 CD63 CDK1 CDKN2AIP CENPH CFP CITED4 CKB CRIP1 CSF1 CSRNP1 CTSH CXCR6 DDX21 DNPEP DOCK1 DPY30 ECT2 ETFB F11R F13B FARP1 FBN2 FKBP3 FSTL1 FTH1 GALE GLA GLDC GLRX GNA15 GPSM3 GPX1 GRM7 GTF2H5 HMCES HOXB6 HYOU1 IDH3A IDH3G IER3 IFNAR1 IL4R JUND KIFC1 KLHL5 LAD1 LAMP2 LDHA LLGL1 LMAN1 MAPK14 MCM7 MEP1B MICOS10 MKLN1 MRPL58 NANS NBN NIPSNAP2 NKAPL NOD1 NR1D1 NRCAM NTN3 OAF OAT OSTC P4HA2 PABPC1 PARM1 PBXIP1 PCBP1 PDIA6 PITPNA PKP1 PLA2G10 PLA2G6 PON1 POU3F3 PPP1R3C PPP2CA PPP2R1B PPP2R2B PRCP PRKCA PRPS1 PSMB3 PTGS2 RAC1 ROMO1 RPL23 RPL36 RPL37 RPL39 RPLP2 RSPO2 SCP2 SDC3 SEMA4G SFRP1 SGK1 SLC7A5 SMIM1 SMURF2 SPAG9 SPINT2 SPP1 SSR2 SSTR4 TADA2B TIPIN TMED5 TMEM176A TNFSF10 TSPAN3 TSPO UCP2 UPK1A UQCR11 ZBP1
Column: pnas.2322203121.sd15.xlsx-Sheet1-Unnamed_126

Genes (130): ACAA2 ACKR3 ACOT1 AMFR AMH ANXA2 ANXA6 ARF4 ARRB2 BANK1 BUB1 BUB3 C1QA CAMK1 CBL CD47 CFL1 COL1A1 COPZ2 COX7C CRYAB CTSA CTSD DKK1 DOCK11 ECM2 EIF3J EPB41 ETFB F2 FADD FAM174B FBP1 FST GABARAP GLE1 GLG1 GPR183 GSC2 HDAC2 HOXB7 HPRT1 HSDL2 HSPE1 ICOSLG IL1R1 IL33 ITM2C JPT1 KCNH2 KIF22 KLF6 LDHB LGALS1 LIFR LTB4R LURAP1 MAL MCM7 MESD MGMT MMP8 MT-ND1 MT-ND4 MTCH2 NBR1 NDUFA1 NDUFA2 NDUFA3 NDUFA6 NHP2 NOG NOXO1 NUPR1 OCA2 P3H4 PDK2 PDLIM1 PDLIM3 PHF5A PICALM PIP5K1B PLA2G1B PLA2G4A PLAC9 PLOD3 PLS1 PMM1 POLR3G PON2 PPP1R15A PPP2CB PRDM4 PRIM1 PROX1 PRR13 PSAT1 PSMD6 PTPN12 PTTG1 RBL1 ROCK2 RPL17 RPL35 RPL4 RPS28 RSPO3 RTN4 S100A11 SCG3 SDF2L1 SELENOH SELENOK SEMA5A SH3BGRL2 SKP1 SMIM14 SPRY3 SRD5A3 SRI SRP14 STT3A TIPARP TM9SF1 TMEM50A TMEM9B TSPAN6 TUBB4B USP8 YWHAQ
Column: pnas.2322203121.sd15.xlsx-Sheet1-Unnamed_127

Genes (136): ABCE1 ACACA ACO2 ADHFE1 AGR2 ANP32E APLP2 ARPC1B ARRB2 ASH2L ATP1B1 ATP5PO BOLA2 BUB1B BUB3 CADM1 CCN1 CDC6 CENPQ CFAP20 CFLAR CLDN3 CNTN2 COL1A2 COL2A1 COX11 COX6C COX7A1 CYB5A CYBA CYP51A1 DDX3X DHRS2 DKK2 DNASE2 DOCK6 EGFR EIF1 EMB ENTPD5 EPHA2 EVI2A EZH1 F2R FERMT2 FXYD1 GFI1 GLT1D1 GLUD1 GOT1 GPC4 GPX3 GUCY1A1 HMGCS2 HOXB8 IDH3B IER2 IFI27 IL5 IL6 INPP4B IZUMO2 JUN KPNB1 LARGE1 LCP1 LIMD2 LMAN2 LPL LRPAP1 LY75 LYAR MAFB MCL1 MDH1 MED12L METAP1 MINDY1 MMP15 NASP NDN NDUFAB1 NDUFB5 NDUFC1 NKD1 NOP16 NUMA1 PARD3 PDCD1 PIPOX PKP1 PLD2 PLEK2 PLXNA1 PMEPA1 PMF1 PPP1R3F PPT1 PRDX3 PREB PRIM2 PRSS23 PSAP PSMB10 PSME1 PTPN14 PTPN3 RAPGEF6 RASGRP1 RHOG RIBC2 RPL10 RSL1D1 RSPO4 SDC3 SELENOH SEMA5B SFN SIVA1 SKP2 SMAD3 SNX9 SORD STEAP3 SUB1 TCP1 TMEM45B TMEM59 TOR1B TRIM32 TSC22D1 TSG101 UBR7 VAMP5 VDAC1 YWHAB
Column: pnas.2322203121.sd15.xlsx-Sheet1-Unnamed_128

Genes (134): ALDOA ANXA2 APLP1 ARPC5 ATF4 BASP1 BNIP3L CAPZB CCT6A CD164 CD8B CDC25A CDKN1A CHCHD10 CSTB CTSB CYSLTR1 CYSTM1 DLL4 DOCK8 ECHS1 EDN2 EHD2 EIF5B ELOVL3 EPCAM ETFA F2 F2RL1 FAHD1 FGF3 FOS FZD10 FZR1 GABARAP GNAI1 GPX4 GUCY2D H3-3A HDLBP HOXC4 ICAM2 ID2 IDH2 IFITM2 IGFBP5 ISCU JUN KCNJ2 KIF22 KLF5 KPNA2 L3MBTL4 LAMP1 LCP1 LGALS3 LMNA LRAT LYVE1 MAN2C1 MAOA MEST MICU3 MOCS2 MRPL42 NDUFA11 NDUFC1 NOP58 NRG1 NUB1 NXT1 PABPC1 PDZK1 PHYHIPL PIK3CG PLEC PLK2 PMPCB POLD2 POLE4 POLR1D PPP1R1A PPP2R1A PRKCQ PRKX PRSS37 PTGER3 PTGER4 PTPRE PTPRF PVALB PYCR2 PYGL QDPR RAB32 RABAC1 RAD54L RBCK1 RGS2 RPL18A RPL32 RPL9 S100A10 SARAF SBSPON SEC11A SELENOW SEMA6A SERPINE1 SLC16A7 SLC29A1 SLC39A11 SLIRP SMARCC1 SNRNP27 SNRPB SNRPD1 SNRPG SPINT2 STK17B TCEAL8 TDP2 TLN2 TMEM204 TMPRSS6 TNFRSF1A UBE2C UBE2Z UBN1 UBR5 UCHL1 UCP2 UNC5A UQCR11
Column: pnas.2322203121.sd15.xlsx-Sheet1-Unnamed_129

Genes (135): ACADL ACADM ACOX1 ACSM3 AKR1A1 ALDH1A1 ALDH2 ALDH6A1 ARL4A ATG4A ATP5F1E ATP6V0E1 BCAS1 BMF BMP2 BZW2 CD274 CD320 CD9 CFDP1 CNP COL5A1 COX7A1 COX7B CREB3 CSF1 CTNNB1 CXCL16 DAG1 DBP DLX1 DOCK9 DYNLL1 EFNA5 EVA1A F2 F2RL2 FBLN2 FGF5 FZD5 GABARAPL1 GARIN5A GNG10 GPHN H1-0 H2AJ H3-3A HBA1 HMGB2 HOXC5 IGFBP4 IL12RB2 IL6 ITGB3 KCNE2 KRAS KRT8 LAMP2 LGALS3 LGI3 LMNA LY6E LYZ MAGED2 MAPK13 MAPKAPK3 MCM2 MLH1 MOCS2 MPC2 MRPS6 MSC MSH2 MSMO1 NDUFA5 NGF NLRC4 NUDC P3H3 PCGF5 PDE4B PDGFC PGAM2 PI4K2B PLEK PMPCA PNLIPRP1 POMC PPP2R1B PRH1 PRKAR1A PRPS1 PRR13 PSAP PSCA PSD4 PSME1 PTGIS PTGS2 PTOV1 PTP4A3 PTPRU QDPR RANBP9 RPL17 RPL22L1 RPL26 RPL5 RPN2 RPS27A RPS6 S100A9 SEMA6B SF3B5 SH3BGRL SIVA1 SLIT1 SNRPD2 SOCS7 SULT2B1 TBCA TCHH TFPI TGM2 TLR2 TNFAIP2 TRIM21 TRIP12 TUBB2B TUBG1 UFM1 UQCRB UQCRH XPO1 YBX1
Column: pnas.2322203121.sd15.xlsx-Sheet1-Unnamed_130

Genes (130): ACOT2 ADSS1 ANXA1 ANXA2 APOC3 ATP5IF1 ATP6V0B BDNF BZW2 CAB39L CALR CCN1 CD164 CDA CDH15 CLDN9 CLIC1 CORO1A COX7C CRIP2 CRTAP CSRP1 CTCF CYB5B DCC DDIT3 DHRS3 DLX2 DMRT1 DPYSL3 E2F2 ECM1 ELF4 ELOC ENG ERH F2RL3 FABP5 FAR1 FAU FEZ1 FGF9 FOXQ1 GMFG GOLGA4 GOLGA7 GPC3 GPX3 GSTM2 GSTO1 HBA2 HMGN3 HNRNPU HOXC6 HSP90B1 ICOS IFITM3 IFRD1 IL18R1 IL5RA ITGB1 KLF10 LAMP2 LASP1 LBR LTC4S LY86 MAL MAP3K11 MFHAS1 MFSD6 MIS12 MRM2 MST1R MSX1 MVP NASP NDUFB5 NKD2 NOP10 NR1I4 NUCLEOLIN PFKFB3 PIM1 PNRC1 POLD2 POR POSTN PPP2R2A PRDX6 PRKACB PRP4K PRSS23 PSMD12 PSMD7 PTCHD4 PTGS2 PTPN18 PTPN2 PTPRS PTTG1IP PYCR1 RAP1A RCOR2 RIF1 RPL18A RPS14 RPS23 SEC61B SEC62 SELENOK SEMA6C SERBP1 SLC25A4 SLC29A1 SLC37A1 SLC48A1 SLC7A11 SLIT2 SRM STAU1 SUB1 TBCA THOC3 TJP2 TPST2 UBE2F UQCRC2 UROD VCL
Column: pnas.2322203121.sd15.xlsx-Sheet1-Unnamed_131

Genes (131): ABCD3 ALCAM ALYREF ANAPC13 ARF5 ARHGDIA ART3 B4GALT1 CANX CARHSP1 CASP1 CCN1 CD47 CDC50A CENPM CNOT9 COX17 COX6B1 CPE CRABP1 CSAD CSRP2 CTSA CTSZ CXCL1 CYSTM1 D2HGDH DEFA1 DLX3 DRD2 EEF1A1 EIF1AX EPCAM F3 FGF13 FKBP3 FXYD1 GAD1 GATM GLRX GPX4 GRN GSK3A GSTA4 HACD1 HCLS1 HDDC2 HOXC8 HSP90AB1 HSPA13 HSPA8 HSPB8 HSPE1 ID1 IER3IP1 IL10 IL7 IMPDH2 JAM3 KLHDC8A LAMB3 LBR LDHB LY86 MBL2 MGST2 MOBP MT-ND2 MT2A MYBL2 MYL4 NAAA NANOS3 NAP1L1 NDUFB4 NDUFS5 NRG1 P2RY1 PAPSS1 PDCD1 PDLIM7 PIK3R1 POLI POU1F1 PPP2R5A PPT2 PRKCA PRNP PSMF1 PTPN18 PTPN22 PTPRJ PTPRZ1 PTX3 QPRT RAPGEF3 RD3 RIC8B RNASEL RNH1 RPL10 RPL11 RPL24 RPL3 RPS16 RPS28 RTN4 SCD5 SEMA6D SERTAD3 SHC1 SHC3 SLC24A3 SLC25A5 SLC43A3 SLIT3 SNRPD1 SPRR2E SUGT1 TCEAL8 TCF7L1 TECR TFF3 TPP2 TRIP4 TSC22D1 UBA52 UBL5 UCK2 UQCRH UQCRQ
Column: pnas.2322203121.sd15.xlsx-Sheet1-Unnamed_132

Genes (125): ACHE ACOT13 ADSL APP ARHGDIA ARID4A ASNS ASRGL1 AURKA BPGM CALCR CALM1 CAVIN3 CBR1 CCT8 CD164 CEBPB CFTR CNTFR CREB3 DAP DEFA1B DLST DLX4 DNAJB2 DPY30 DRD5 DUT EMP1 EXOSC8 F3 F5 FABP2 FBXO2 FCGR2B FOXC1 FZD8 GALK1 GGH GHITM GNGT2 GPC5 GSTT2 GTF3C4 H2AZ2 HHEX HMGN2 HOXC11 HSPB2 HSPB9 IDH1 IDH2 IFRD1 IL6 IRAK1 KCNA3 LGALS3BP LMNA LTB MAFF MAGED1 MAN2B1 MAP1LC3B MAPK13 MDK MPZL2 MRPL40 MT3 MTM1 NADK NAXE NDNF NDUFA1 NEDD4 NFE2L3 NUCB2 NUP37 PDE1A PDHA1 PDLIM4 PJA1 POLM PPID PPP1R3C PPP2R5B PSMD3 PXMP2 PYGL RAB2A RAB3B RASD1 RBP1 RGN RGS11 RGS16 RNF128 RNF19A RPL39 RPN1 RPS15A RPS18 RRAD RUVBL1 SELENOK SEMA7A SLC25A4 SLC27A2 SLC37A4 SMOC1 SNAI2 SRM SRSF7 SSPN STC1 TALDO1 TMC4 TMED3 TSC22D1 TUBB UBA52 UBE2B UHRF1 USP11 VEGFA VTN
Column: pnas.2322203121.sd15.xlsx-Sheet1-Unnamed_133

Genes (131): ABCC5 ACSL5 APMAP ATP5F1C ATP5F1E ATP5PB AUTS2 B4GALT1 BCAP31 BEX1 BTG2 C14orf132 CALM2 CAV1 CCT5 CD302 CENPO CHRNG CNN2 COX15 CPE CST3 CTSS CTTN CUL1 CXCR4 DAB2 DDX39B DDX5 DEFB1 DEGS1 DMRT1 DNAJC19 DPPA4 DSP DYNC1I2 EFNB3 ENPP1 ESRP2 F7 FAU FBXO5 FHL2 FOSB FOXG1 GADD45A GAL GBP2 GNAI2 GNL3 GSTT1 GTF2E1 HAS2 HERC4 HOXC12 HSBP1 HSPA4 HSPA8 ID2 IFT20 IL17RE IL5 INMT JAM3 JUN KIF20A LMNB1 LSP1 LST1 MCEE MEFV MNX1 MTF1 MYO9A NDUFS6 NECTIN3 NENF NPR2 NUDC OCIAD2 PDE1C PER1 PIK3R2 PLAA PLPP3 PPARD PPP2R5D PPT1 PSMD6 PTPN1 RAB3IP RAI2 RARRES2 RBP1 RNF128 RNF181 RPL12 RPL21 RPS14 RPS27A RPS5 RRM1 RRM2 RTN4RL1 SCN8A SELENBP1 SEPHS2 SERBP1 SFTPA1 SH3GLB1 SLC6A6 SMC6 SMOC2 SOCS3 SPCS3 SPP1 SQOR SSB SUCLA2 TAGLN3 TIMP3 TM9SF3 TNNI3 TRIP10 TSSK1B UBA1 VASP VEGFC WNK4 WWP1 XBP1
Column: pnas.2322203121.sd15.xlsx-Sheet1-Unnamed_134

Genes (124): ACOX2 AGT ANXA2 ARHGAP45 ARPC3 ATP2B1 ATP5MC3 ATP5PO AVPI1 B2M BIN2 BIRC5 CAPN9 CAPNS1 CASP9 CCDC28B CD74 CDH1 CDK2AP2 CDYL CFDP1 CYB5A CYB5R3 DCBLD2 DEFB4A DHRS4 DMRT2 DNM1L DST ECI1 EDNRB EFNA3 ERGIC3 ETFDH F2RL1 F8 FAM3D FERMT2 FOXF1 FSCN1 GALE GSTM5 GTF2E2 GTF2H2 GYG1 GYS2 HACD2 HLF HOXD1 IGF1R IL33R IP6K1 IRF8 ITGB8 KRT7 LPP LRRC59 MEF2C MGLL MTARC2 MTHFD1 NCAM1 NCBP1 NDUFA12 NDUFB9 NDUFS1 NEURL2 NFASC NIBAN1 NME1 NNAT NPHS1 NREP NTRK3 NUP85 NUSAP1 PAFAH1B2 PHB1 PHLDB1 PIN1 PKIA PLAAT3 PPP1R3C PPP2R5E PPP3CB PRKCG PROM1 PSMA1 RAB6A RAMP3 RASAL3 RBBP8 RBM22 RCE1 REV3L RHOG RRAGA RTN4RL2 S100A14 SDF2L1 SDHA SF3A1 SF3B6 SFR1 SFTPB SLC11A2 SNED1 SNRPD2 SOAT1 SPON1 STEAP1 SURF4 TOB1 TRAPPC2L TSC22D3 UBA7 UPF1 UPP1 UQCRQ USP12 WWP2 YWHAH YWHAQ ZW10
Column: pnas.2322203121.sd15.xlsx-Sheet1-Unnamed_135

Genes (124): ADIPOR1 ALAS1 ANXA1 AP1S1 ATF3 ATP5PO BAG5 BARX1 BGN CALM1 CD68 CD81 CDH1 CHCHD6 CIB1 CORO1B CP CPE CTSL CXCL1 CYSTM1 DAB2 DDT DISP2 DKK1 DLD DLX5 DMRT3 DR1 DSN1 DTNBP1 EDF1 ELOC F11R F9 FDFT1 FERMT2 FHL2 FKBP7 FOXL1 GAPDH GRAMD1A GYPC HILPDA HLX HMGB1 HNF4A HOXB1 HOXD3 HRG IFNGR1 IQCF3 JUNB KCTD10 KLF4 KLF9 LAMP3 LRP2 LSM7 MAD2L1 MCM10 MGLL MIA3 MLF2 MT-ND3 MYDGF MYO1C NAV2 NBL1 NDUFA2 NDUFAB1 NDUFB10 NKD1 PA2G4 PDIA3 PFDN2 PIK3R3 PKD1L1 PLA2G4A PPP1R12A PPT1 PRKRIP1 PRL PRXL2A PSMB10 PXN RAC2 RASD1 RDH10 RFC3 RFTN2 RIPK2 RNF7 RPLP2 RPS10 RPS15 RPS18 RPS9 RXRA SC5D SCGB1A1 SELENOH SFTPC SGPP1 SLC37A4 SNRPF SNRPN SORD SPARC SRGN TAGLN2 TBC1D20 TBK1 TCEAL9 TECR TP53 TUBB2A TXNIP UBE2A UBE2C UQCRFS1 VEGFB XPNPEP1 YJU2
Column: pnas.2322203121.sd15.xlsx-Sheet1-Unnamed_136

Genes (125): AKR7A3 ANXA6 APBB1IP ASNS ATP6V1G1 BCAR1 BOLA2 CAPZB CCDC106 CD24 CD48 CD69 CD82 CDC26 CENPT CHST1 CLDN7 CLIC1 CSTB CYCS DCTPP1 DEGS1 DNAJC1 DNAJC9 DOCK2 DOK6 DUSP1 DYNLL1 DYSF EIF2S2 ELOB ERH ESD ETS2 EZR FAM3D FBLN1 FGF18 FKBP3 FOXE3 GATM GMDS GSDME GSTM1 GTF2B H2AX H2AZ2 HDAC5 HEXB HMX2 HOXD4 ID3 IDH2 IER3IP1 IFNGR1 ITIH5 ITM2B JUP KIT KLF7 LDLR LHPP LIF MATN2 MDK MMRN1 MNAT1 MTIF2 NACA NASP NDUFB5 NDUFB9 NDUFS1 NHP2 NRG3 NXF1 OSTC PDHA1 PLAAT3 PLK1 PLSCR1 PPP3CA PRDM6 PRIM1 PROM1 PSMA7 PXN RAB3D RASSF1 RBX1 RCN3 REEP5 RFC4 RGCC RNF128 RNF41 RPS25 RPS9 RSPH1 S100A1 SCGB3A2 SDC3 SEC11A SELENON SEPHS2 SERPINH1 SFN SFTPD SLC25A4 SMIM22 SNAI2 SPARCL1 SPTBN1 SRI SSRP1 TLCD3B TMBIM6 TOP2A TPT1 TWF2 TYR UBE2B UBE2L3 UFM1 VIP
Column: pnas.2322203121.sd15.xlsx-Sheet1-Unnamed_137

Genes (122): A2M ABCE1 ADGRG1 APBB2 APLP2 ATP6AP1 ATP6V1F B9D2 BCAS2 BCAT1 BCL2 CCN2 CD2AP CD302 CD53 CD70 CDC42 COA7 COX7C CPT1A CYC1 CYCS DCN DCUN1D1 DDX39B DEGS2 DOCK4 DPF3 DSTN EHD1 EIF1 EIF4EBP1 EIF4H EIF5 ESD FARSA FBLN1 FCER1G FKBP4 FOXA2 FOXJ1 GADD45G GATA2 GLUL GNB2 GPX8 GTPBP1 GZMA H2AJ H2AZ1 H3-3B HADH HAT1 HERC3 HOXD8 HTRA1 IER3IP1 IRF7 ISG20 JUNB LGALS1 LSM7 MCAM MRPS6 MYD88 NAGA NAP1L1 NDUFB11 NDUFB8 NDUFS3 NF1 NTAN1 OPN3 PAK5 PAX3 PDCD5 PDIA3 PLEKHB1 PLIN2 POLB PPDPF PPP2R5A PRIM2 PRKAG2 PSAT1 PTPN1 PTPRO RBM4 REEP5 RGCC RHBDL2 RPL14 RPL30 RPS17 RPS27A RPS5 RPS7 RRM2B RUVBL2 S100A16 SCAMP5 SDC4 SDHC SDSL SHC1 SIRPA SKP1 SLC25A39 SMC2 SNRPB SPC24 SPON1 SRSF5 TGIF1 TMED2 TPPP3 TPSAB1 TSPO UBA1 UBE2D1 UBL4A UPP1
Column: pnas.2322203121.sd15.xlsx-Sheet1-Unnamed_138

Genes (125): AARS1 ABHD2 ACAT1 ACOT2 ACTB ADAM10 AKAP13 ALDH1L1 ALDH7A1 ANXA3 ANXA5 ARF4 ARPC5 ARRB2 ATL2 ATP5F1B ATP5MC1 AXL BCAR1 BIRC6 CCND1 CD55 CHST3 CKB CLU CNN3 CXCL12 CYP4A22 DNAJC15 DPY19L2 DPYSL2 DUOXA1 DUSP1 EFCAB9 EHD2 FAM162A FERMT3 FITM1 FKBP1A FOXE1 GFUS GJA1 GMNN GRB7 GYG1 H2BC5 HNRNPC HNRNPDL HNRNPM HOXD9 IER3IP1 IGLL1 IL18R1 IPO7 KDM4B KLF2 LCN2 LCP2 LDHB MAD2L1 MAPRE1 MCM2 MRPL30 NASP NDEL1 NDUFC2 NEDD8 NFATC3 NFE2L3 NIT1 NUBP1 OGFOD2 ONECUT1 OSTF1 PDIA4 PDIA6 PDLIM4 PFDN5 PFKM PIK3CD PKIG PLAC8 PLIN2 PNRC1 POLD2 PPP2R5E PRDX5 PRDX6 PRKACA PRKG1 PRR11 PSMA2 PSMB3 PSMB5 PUS7 RACK1 RAD9A RBM14 RGS1 RHOC RIMKLB RNF186 RNF19B ROBO1 RPL18A RPL6 RRM1 S1PR3 SDHB SGK1 SLC20A1 SLC25A20 SOCS1 SPON2 SRRM3 STIP1 STX3 TMEM176B TNFAIP1 UQCRB USH1C VAMP8 WSCD1 YWHAE ZFP36
Column: pnas.2322203121.sd15.xlsx-Sheet1-Unnamed_139

Genes (122): ACSL1 ADAM11 AHNAK ANXA4 AR ATP5F1B ATP5F1D ATXN10 AURKA CAPG CAPZA2 CBR1 CD52 CD96 CDK1 CDT1 CEP72 CSF2RA CXCL14 DCAF10 DLC1 DPYSL4 DRAM1 DRD5 ECH1 EHD3 EIF5 ENY2 ERCC8 ETFA ETS2 FABP3 FEZ1 FGA FGFR3 FLNC FMC1 FOXD2 FXYD2 GABARAPL1 GNG5 GPAT4 GPX1 HADHA HAS2 HDAC6 HES1 HEXB HOXD12 HSPA5 IFRD1 IGF2 IVNS1ABP KDM3A LDHB MADD MBIP MCM4 MRPS11 MTRR MXRA8 NACA NCBP1 NDUFA7 NDUFS7 NFATC4 NKTR NPM3 NUP205 P2RY14 PDGFA PIM1 PMP22 PPIA PPID PPP2R5D PSMB9 PSMD13 PTGS1 RAD21 RAE1 RAMP1 RANBP1 RASGRP2 RDX RNF19B RPA2 RPL10 RPL23A RPL29 RPL34 RPL36 RPS17 RPS21 RPS23 RPS24 RPS8 RSPO3 SASH1 SDC4 SDF4 SELENOW SERGEF SERPINA3 SLC31A1 SOCS3 SPP1 SRRM4 STUB1 SUB1 SV2A SWI5 TKFC TLX1 TMED9 TMEM176B TPD52 TSHB TSPO UBE2D3 UGP2 UQCRH
Column: pnas.2322203121.sd15.xlsx-Sheet1-Unnamed_140

Genes (119): ACOT13 ACSS1 ADAM12 ADRM1 ANXA2 APOE AQP7 B3GNT3 B4GALT1 BCL2 BEX3 BRK1 BTBD3 CACNA1F CALM2 CAPN2 CDIP1 CDK4 CDK5R1 CENPM CHN2 CHP1 COL1A1 COX17 CREG1 CSK CTSD DPYSL5 DSC3 EIF5A ELK3 EMP2 ENO2 ERP29 ETS1 FCGRT FGB FKBP11 FKBP3 FLI1 FXYD1 GAPDH GLRX3 GNB2 GNG5 GSTM2 HELLS HOXD13 HSPB1 IDH1 IGFBP4 KDELR1 LLGL1 LPCAT3 LXN LY6E MAGED1 MALL MCM5 MED13L MID1 MT1E NCBP2 NDUFB6 NFE2L1 NOD1 NOTCH1 NR4A1 NSUN2 NUCLEOLIN NUP133 P4HB PARD6G PCLAF PDCD6 PGM2 PHB2 PHPT1 PLEKHB2 PPP2R5B PRKCH PRPF19 PRR13 PRSS8 PSME1 PTGIS RALA RAMP1 RBPMS RGS19 RNF41 RPL12 RPL22L1 RPS27 RPS4X RPS7 RRM2 SBSPON SCARA3 SEH1L SERPINB5 SGK1 SH2D2A SLC39A6 SMARCAD1 SOX15 SQLE SRPX SVOP TLX2 TMC4 TMED3 TMSB10 TPT1 TSN UBE2E1 UMPS YPEL5 ZYX
Column: pnas.2322203121.sd15.xlsx-Sheet1-Unnamed_141

Genes (124): ACAA2 ACLY ADAD1 ADAM15 APOC3 ARF4 ATG4B ATP6AP2 AVP B4GALNT2 BCAP31 BEX3 C1QA C1QBP CASP6 CCT7 CD52 CD9 CDK2AP2 CDK5RAP2 CDKN1A CFH COL9A1 COPA COTL1 COX4I1 CYB5R3 CYP1A1 DBP DCXR DNAJB4 DRGX DSCAML1 DYRK2 EEF2 EIF1B ENG FGF10 FLT3 FZD2 GLO1 GNB2 GNG2 GPX3 GSTZ1 HHEX HIF1A HOXB1 HSF4 HSPA4 ID2 IDH3A IFT27 IL2RG ISG20 ITM2A KCNMB2 KIF18A LAPTM5 MCM6 MDK ME1 MGLL MRAS MSN MXRA8 MYL9 NDUFA1 NDUFB11 NDUFC2 NFKB1 NOP56 NPC2 OLFML3 ORC6 PAK1IP1 PDAP1 PDGFB PFN2 PHACTR3 PHF5A PHGDH PIM3 PLK1 PRKAR1A PSAP PTMS PTP4A3 REG1B RNF25 RPL31 RUNDC3A S100A1 S100A6 SALL2 SEC11C SEC14L1 SELENOF SELENOM SERINC1 SERPIND1 SIGLEC1 SLC12A4 SLC1A6 SLC25A5 SLC7A8 SMC4 SNRPD3 SNX6 SOX2 SRPX2 STEAP3 SYT12 TBCA TEX261 TKT TMEM248 TNFRSF8 TSEN34 TSN TXN UBE2E2 UQCRC2 ZFHX2
Column: pnas.2322203121.sd15.xlsx-Sheet1-Unnamed_142

Genes (122): ADAM17 ADGRG2 AFF2 AK3 ALMS1 ANXA5 ARPC3 ATF3 ATP5F1A ATP5F1B BACE2 BEX3 BRMS1L C1QBP CBX1 CCL2 CCND1 CD36 CD44 CD63 CD82 CDK4 CHGB COPS9 COX20 CRIP1 CSF2 CSRP1 CXCL12 DDX5 DNAJB9 DNMBP DUOX1 DVL1 ENO3 EPCAM ERBB3 ERP29 EZR FDFT1 FGF2 FOS GALE GLRX GNGT2 GSTA3 H2AZ1 HAS2 HERPUD1 HNRNPA1 HOXB2 HSPA6 IFITM2 JKAMP KIF15 KRT18 LAPTM4A LDHC LRP1 MIEN1 MT-ND2 NDUFA2 NDUFAB1 NFRKB NONO NRP1 NRXN2 NSUN2 P2RX6 PDE4DIP PDGFRA PHF24 PLA2G7 PLAAT3 PLPP2 PPARGC1A PPP1R7 PRDX6 PRKACA PRKAR2B RAB38 RACK1 RETNLB RNH1 ROR1 RPL15 RPL28 RPL9 RPS23 RPS6KB2 S100A8 SALL1 SDCBP SERPINE1 SFRP5 SFXN5 SH2D1B SLC1A5 SLC22A7 SLC25A4 SLC35D1 SLC39A6 SLC67A1 SMC1A SNRPD1 SNU13 SRSF5 SYNGR2 TALDO1 TAPBP TMEM42 TMEM97 TOMM22 TOMM40 UBE2G1 UQCRC1 UQCRQ USE1 USP15 UTP4 VMA21 ZEB2
Column: pnas.2322203121.sd15.xlsx-Sheet1-Unnamed_143

Genes (123): ACAT1 ACTG1 ADAM18 ADH1A AGL ANO1 ANXA5 ARHGAP5 ARPP19 ATOX1 ATP5PF ATXN10 BANF1 BATF BCL2 CAT CAV1 CD151 CD24 CDC7 CFAP206 CLK1 COPS5 CORO1A CPAP CUL1 CYTH4 DDC DDX39A DUOX2 ECSCR EEF1A1 EMP3 ENPP4 EPCAM ERP29 FAH FGF7 FUT4 GALM GNG12 GRN GSTZ1 H4C15 HMGCL HNRNPA2B1 HOXB3 HSPA1A HSPH1 HTR1A ICOSLG IFT43 IL10RA ITGA2 ITM2C KIAA1143 KPTN KRT15 LRIG1 LSR LYAR MAP3K20 MDM2 MED24 MXD1 MXD4 NCAM1 NDUFA6 NDUFB11 NDUFB9 NEDD9 NFX1 NHERF1 NUDT21 OAZ2 OLFML3 PDAP1 PDE4B PDHA1 PFDN6 PIM1 PKHD1L1 POLE PPP1R15A PRKCD RAD50 RANBP1 RFLNA RIOK3 RNASE4 RNF112 RPL10 RTKN S100A11 S100A12 SAA1 SCNN1A SEC61A1 SELENOW SFRP4 SH2D5 SH3BGR SIN3B SLC25A28 SLC2A1 SLC39A4 SLC46A3 SLC67A1 SLC6A9 SLIRP SMPDL3A SPRR2B STUB1 SULF2 SUPT7L SVEP1 TONSL TPD52 TPRKB TSC22D1 UBE2G2 VAPA WDR74
Column: pnas.2322203121.sd15.xlsx-Sheet1-Unnamed_144

Genes (121): ACTB ADAM19 ARID1B ATP5PD ATP6V0B AXL BCAR1 BCL11B BSG BST2 CCDC54 CCND2 CCT3 CD47 CDC45 CDC50A CENPA CENPN COL18A1 DUSP26 DUSP4 EDEM2 EDN1 EIF3M ENTPD1 ERBB3 EREG ETF1 FEZ2 FGFR1OP2 FLNA FZD2 GCNT2 GRB2 GSTA3 GSTM5 H2AZ1 HACD1 HM13 HNRNPH2 HOXB6 HTR2C ICA1 IRF8 ITM2B JOSD1 KCTD13 KIFAP3 LAMP1 MAP1LC3B MAPK13 MAT2A MET MMP2 MRPL18 MRPS11 MYC NACA NBL1 NDUFB1 NDUFB7 NHP2 NLRP3 NOP56 NPM1 NQO1 OMD ORC1 OSBPL9 PAX4 PGRMC1 PKIG POU2F1 PRTN3 PTGDS PTHLH PTPN1 PTTG1 RASAL2 RBX1 RFC2 RFX5 RPAP3 RPL36 RPL37 RPS5 RRP8 RTN1 SAA2 SAT1 SELENOF SFRP1 SHISA3 SIDT2 SIX5 SLC22A17 SLC30A3 SLC41A3 SMPDL3A SNN SNRPG SRGN ST3GAL2 STARD3 TAP1 TEC TECTA TIMM17B TJP3 TMC4 TMEM184A TMEM59 TPD52 TRA2B TUBA1B UBB UBE2C UBE2H YWHAB YWHAQ ZWINT
Column: pnas.2322203121.sd15.xlsx-Sheet1-Unnamed_145

Genes (118): ADAM2 AGPAT5 ATP5MF ATP6V0C ATP6V0E1 BTG2 CANT1 CD151 CDKN1A CEBPD CERS2 CHD3 CLNS1A CNN3 COA3 CORO1B CSE1L DDX39B DECR1 DLAT DNAJC19 ECEL1 ECH1 EDN2 ENTPD2 EOMES ERGIC3 FABP5 FGG FOXJ2 FYRD1 GABARAPL2 GABRA2 GAPDHS GSK3B HAS1 HDAC11 HMGN1 HNRNPK HOMER1 HOXB5 HOXB7 HOXC10 HSPB1 HTR7 IER3IP1 IL1A IL4R JUP KRT18 LRRN1 MARK2 MCL1 MDH1 MED12 MEFV MEST MFAP5 MGAT2 MPP2 MT-ND1 MTX2 NDUFA5 NDUFB2 NDUFV2 NEDD8 NMI NOL4 NUF2 OSTF1 OXA1L P4HB PAK1 PDCD4 PEBP1 PHEX PLA2G12A PLEK PMM1 POLR2L PPA1 PPP4R2 PRELID3B PSEN2 PTPRG RABAC1 RCC2 RFXAP RHOF RPL18 RPL24 RPN2 RPS23 RSPO1 S1PR3 SARAF SCD5 SEC14L2 SEC62 SFRP2 SLC12A4 SLC16A9 SLC25A4 SLC25A5 SLC35F5 SMTNL1 SNRPD3 SRSF6 ST6GALNAC6 TECTB TEK TNFAIP3 TSC22D1 TSEN34 TSHZ2 UAP1L1 UBE2L3 WSB1
Column: pnas.2322203121.sd15.xlsx-Sheet1-Unnamed_146

Genes (119): ACTG1 ADAM20 ADIPOR1 AGPAT2 AKR1A1 ANK2 ANO8 ARHGAP17 ARHGAP29 ATP5ME ATP6V1H BCL2L2 BIK BMP1 BPHL BST2 CAPNS1 CAV3 CCL11 CCL24 CCNA2 CCT5 CCT6A CHCHD3 CNPPD1 COTL1 COXFA4 CRIP2 CTNNBIP1 DDX39B DHCR24 EDN3 EFNA1 EIF5A2 EMP1 EPB41L4B EPHB2 ESF1 FCER1G FIBP FOSB GABRA4 GMPR2 GNGT2 GPR3 H3-3B HACL1 HEBP1 HINT2 HOXB8 HSPA4 HSPA8 IDH3G IL7 KLHL24 KRT13 LIN37 MAD1L1 MEST MID1 MID1IP1 MRPL15 NAALAD2 NDUFB3 NOD1 NOP2 NUP205 PAICS PCBP1 PDK4 PDLIM1 PMM1 PPIA PRDX1 PTGR1 PTHLH PTPRO RBM47 RHOG RHOJ RPL37 RPS14 RPS3 RPS5 RPS6KA5 S100A11 SARS2 SCGN SDHC SEC61G SERINC3 SFTPD SGK1 SLC24A4 SLC25A28 SLC6A12 SP100 SPC24 SPINT1 SRSF1 SSPN STAT5A STC1 TCEA1 TCEAL9 TGFB1 TGFBI TGFBR2 THOC3 TM4SF1 TMEM59 TNS1 TPM4 TRIM28 TUBB6 UBE2N UGDH VEGFD YPEL3
Column: pnas.2322203121.sd15.xlsx-Sheet1-Unnamed_147

Genes (118): ABHD12 ADAM21 APPL2 AQP9 ARPC5 ARRB2 ATP1B1 ATP5MF BHLHE40 CALU CCDC34 CHP1 CRK CUL4A CYB5A CYBA DCTN4 DDOST DENND5A DNAJA2 DNAJB1 DOCK4 EDNRB EFHD2 EFNA3 EIF1 EMB EPO ERRFI1 F11R FBXO4 FEZ1 FLNA GAD2 GRID2 HOXC4 HSPA5 INSRR JAK1 KRT15 LGALS3BP LRRC18 MAPK13 MCM8 MDH1 MGST3 MICOS10 MIF MITF MMP2 MT-ND5 NDUFA6 NDUFAB1 NDUFB4 NME1 NOX4 NUP93 PAK1 PDCD5 PDE4B PEBP1 PKP4 PRDM14 PSMA1 PSMA3 PSMB8 PTRH2 PYCARD RASAL2 RFC2 RIOK3 RPL24 RPL4 RPS16 RPS18 RSL1D1 S100A13 SASH1 SCARB1 SDC4 SELENOH SGPL1 SLC2A4 SLC30A4 SLC31A1 SLC4A11 SLC7A9 SNRPB2 SORD SPRR1A SQSTM1 SRGN SRSF7 SSR3 STAG1 STK11IP SUB1 SUMO3 TGFBR2 TGFBR3 THBS1 TIMM10 TMBIM1 TMEM176B TMEM9 TPD52L1 TSPAN15 TSPO TYMS UBAC1 UBE2E3 UBE2V2 UCP2 VAMP5 VEZF1 VGLL1 VMP1 ZWINT
Column: pnas.2322203121.sd15.xlsx-Sheet1-Unnamed_148

Genes (119): ADAM22 AK2 ATP5MK B4GALNT1 CCNB2 CCND1 CCND2 CLTC CNBP CNIH4 CNTFR COX17 COX6B1 CRKL CROT CSRP1 CYP4F11 EFNA1 EGFL6 ELK3 EPHA2 ERBB2 EVL EXOSC7 FAM25C FLNA FN1 GADD45G GADD45GIP1 GAPDH GLUD1 GRHPR GSTA2 GUCD1 H3-3B HAX1 HDDC2 HNRNPC HOXC5 HSP90B1 ICAM5 ID2 IDH3B IFI30 ITGB2 KCNE3 KIF2B LAPTM4A LCP2 LDHA LHPP LPIN2 LUC7L3 MANF MARCKSL1 METTL9 MKI67 MMP12 MTHFD2 NAXD NDUFA1 NDUFB5 ORM1 OSCP1 PBXIP1 PDCL PDLIM7 PDX1 PFDN1 PHGDH PLAT PPP1R3C PRR5L PSMA1 PSMA2 PSMA6 PSMB1 PTMS PTPRD PTPRG PXMP2 RAB3D RAP1B RHOH RPL29 RPS27A RPS27L RTN3 RUVBL1 SAMD3 SATB1 SDC2 SDHC SEC11C SEMA5B SFRP4 SH3BGRL2 SLC33A1 SLC39A14 SLC3A2 SLC7A1 SNX1 SQLE SSRP1 ST6GAL1 SYCE2 SYNGR4 SYT13 TBCA TCL1A TGFBR3 THBS2 TIMM13 TMA7 TMEM248 TNC TOB1 UBE3A ZMPSTE24
Column: pnas.2322203121.sd15.xlsx-Sheet1-Unnamed_149

Genes (120): ADAM23 AFDN ARPC5 ATP5ME BOLA2 BTG2 BZW2 CALD1 CASP6 CCN1 CCND2 CCND3 CDA CDC6 CDKN1A CFL1 CFP CHUK CIAPIN1 CLU CMPK2 COG2 COPS5 COXFA4 CTSK CYC1 DNAJA1 ECI1 EDIL3 EFNA2 EGR3 ERBB3 ERLIN1 FBP2 FNTB FOS FOXN3 GATA2 GM2A GMPS GOT2 GPR65 GPX8 HOXC6 ID1 IL4I1 ISL1 ITM2B KCNIP3 KCNK5 KLF5 LARGE1 LGALS1 LPL MAPK8IP2 MPZL2 MRPL35 MT-ND5 NDUFA3 NDUFB6 NDUFS2 NUCKS1 OAZ2 ORM2 PC PCBP1 PDPN PFN1 PHLDA1 PIF1 PIM1 PLAAT1 PLAG1 PLK2 PPM1D PSAT1 PSMA3 PSMB10 PTEN PTMS RAB14 RCN3 RGS10 RIGI RMND1 ROMO1 RPL11 RPL34 RPL37 RPL38 SCARA3 SEC11A SELENOS SERPINA3 SERPINF2 SLC25A36 SLC25A5 SLC39A13 SLC39A8 SLC6A8 SLC7A2 SMC3 SMPX SNX3 SRSF3 STARD4 SVBP SYT11 TCEAL9 TFRC THBS3 TIMP3 TMA7 TMBIM6 TRIM22 TSN UCK2 VCP VHL VWF
Column: pnas.2322203121.sd15.xlsx-Sheet1-Unnamed_150

Genes (116): ABHD14B ACHE ACTN2 ADAM28 AHNAK APEX1 ARPC5 ATP5F1E BIRC5 CACYBP CCNO CDK2 CENPL CFAP20 CLDN7 CNN3 CPE CYBA DAP3 DBI DNAJC3 EFNA3 EGR4 EIF4G2 ERBB4 FAS FDX1 FMO1 G3BP2 GATA3 GIMAP4 GLTP GNAI2 GNPTAB H3-3B HCFC1R1 HK2 HMG20A HMGA1 HOXC8 HSBP1 HSPA1A HSPA5 ID2 IDH3A IDH3B IFT122 IL13RA1 IRF4 IRF7 ITGA4 LAD1 LAPTM4A LPIN1 LSM7 LYAR MCRIP2 MNT MRPL11 MRPL18 MRPL24 MRPS6 MT-ND5 MYH9 MYL10 MYO1E NDUFS1 NME1 OSBPL1A PABPC4 PCOLCE PCSK5 PKP1 PLA2G12A POFUT3 PSMA4 PSMB10 PSMB8 PTGER2 PTH1R RAB25 RASA2 RASGRP4 RCN1 RGS4 RPS11 RPS12 RPS14 RPS18 RPS2 RPS23 RRP9 SCARA5 SEC11A SELENOK SERPINF1 SFRP5 SKP1 SLC16A1 SLC44A1 SNRPD1 SPHK1 STARD10 STEAP1 SYT8 THBS4 TM4SF4 TP53INP2 TRIM47 TUBB TUBB6 VASP VHL XRCC6 ZBTB16 ZCRB1
Column: pnas.2322203121.sd15.xlsx-Sheet1-Unnamed_151

Genes (117): ABCD3 ACOX1 ADAM29 ARPC3 ASPA ATP6V0E1 ATP6V0E2 AVPI1 BAG1 CADM1 CBR4 CCND3 CCNL1 CD63 CD80 CDH13 CDH6 CDK16 CDR2 CLU CRIP2 CSTB CXCL10 DGAT1 DNAJB1 DNAJC12 DPYD EEF1E1 EFNA4 EIF3D ELMOD1 EPS8L2 EREG FOXO3 FXN FXYD1 FYN GATA4 GPX1 GRINA GRN GTSF1L HAGH HECTD3 HMGCS2 HOXC9 IAH1 IDH3A IL12B ITM2B ITPKA LEPROTL1 LRFN3 MET MORF4L2 MRFAP1 MRPL13 MSH2 MYL12B NDUFA2 NDUFV1 NEDD4 NEDD9 NEU1 NFKB1 NOL3 NOP58 NREP NUP43 ONECUT1 PARP4 PDHA1 PMP22 PRDX1 PRIM1 PSMA5 PTMA RAB11A RAMP1 REEP5 RELB RNF187 RPL10 RPS16 SCOC SDHC SETD6 SFXN1 SH3BGR SLC25A3 SLC48A1 SLC6A20 SLC6A6 SLPI SMS SNRPE SNX7 SON SRSF2 SS18 SSRP1 STMN1 SURF4 TAL2 THSD4 TIMM23 TIMP2 TMED10 TMEM145 TNC TP53 TSPAN3 TUBA1C TUBB2B UQCC5 XRCC3 ZW10
Column: pnas.2322203121.sd15.xlsx-Sheet1-Unnamed_152

Genes (117): ADAM30 AEBP1 AGBL4 AHNAK AIG1 ARL1 ASB13 ATP2A2 BATF2 BAX BSCL2 BUB3 CALR CARHSP1 CCND3 CDC42 CDK17 CFL1 CLDN25 CLDN3 CLIC1 CLIC4 COX6A1 COX6C CXCL14 CYCS CYP51A1 DDX5 DNTTIP2 DOCK2 EFNA5 ELOVL7 EN1 EPHA5 ETS1 FGGY FTH1 FZD6 GART GATA3 GATA6 GMPR GNG11 H2AX HIGD2A HMGB1 HNRNPM HOXC11 ICAM2 ID1 IFI16 IFITM2 IGSF6 ITM2C JUN LITAF LSR LTA4H MMP8 MRPL9 MRPS12 MUC1 NDUFS6 NEBL NEFH NQO1 OAZ1 PAIP2 PDGFB PF4 PIN1 POLD4 PRPF19 PSMA6 RAD23B RAMP1 RAP1A RAP1GDS1 RFC4 RGS12 RPL12 RPL17 RPL22 RPL36AL S100A11 SAMM50 SAT1 SEL1L3 SFN SHMT1 SLC25A4 SLIT3 SMC1A SNRPA SNX14 SON SOS2 SPEF2 SRP14 SRSF11 SRSF7 TANC1 TARS2 TBC1D30 TINAG TM4SF1 TNFAIP8 TONSL TPRG1L TRAIP TSPO TXNRD1 UCHL1 UQCRB USP2 VCAM1 XPO1
Column: pnas.2322203121.sd15.xlsx-Sheet1-Unnamed_153

Genes (115): ACTN4 ADAM32 AGRN APOE ARF5 ARL4A ARPC3 ATP5F1D ATP5MK AURKB B3GALT6 BEND5 BLCAP BOLA2 CA2 CCNL1 CD81 CEL CFI CNIH4 CNN2 COMT COX10 CSRP1 DECR1 DHX16 DRG1 ECH1 EEF2 EFNB1 ELOVL5 EMB EMP3 EN2 ENPP2 EYS F2R FCER1G FSCN1 FZD7 GATM GLTP GMPR GPRC5B HES1 HMGB3 HNRNPD HOXC12 HPRT1 HSPA5 ID1 IER2 IGFBP2 IRF6 ITM2C KCNA1 KRT8 LATS2 MGLL MLKL MORF4L2 MRPL36 MT-ND4 NAB1 NAP1L1 NAPA NEDD8 NINJ1 NREP NT5E PAK1 PAK3 PDCD5 PGRMC1 PHPT1 PLA2G12A PLA2G2D PLAAT3 POLE3 POLR2M PRMT5 PRNP PSMA7 QDPR RAMP1 RIPPLY3 RPL5 RPS24 SC5D SCUBE2 SDF2L1 SEC14L2 SEZ6L2 SHH SLC18A1 SLC25A38 SLC31A2 SLC7A2 SMARCD3 SNRPN SOCS6 SOD2 SON SORBS1 SOX10 SRM SUSD3 TBL1XR1 TBXA2R TCF19 TINAGL1 TMEM98 TXK UBA5 VIM
Column: pnas.2322203121.sd15.xlsx-Sheet1-Unnamed_154

Genes (118): ACOX1 ACSL5 ACTG2 ADAM33 ARPC1B ATP6V0E1 BHLHE40 BLVRA CA10 CD53 CDC20 CDK14 CFL2 CIB1 CLN6 CLSTN2 COX4I1 CST3 CUL5 DEK DGAT1 DNPEP DPYSL3 EFNB2 ELP2 ENDOD1 EOMES EZH2 FDXR FKBP2 FN1 FUT4 FZD5 GAP43 GAS6 GBX2 GOLGA7 GSTM2 HMGN1 HMGN3 HNRNPU HOXC13 IFI30 IGFBP3 IL10RA IL13 IRF5 KCNA3 KDELR2 MAGOH MKNK2 MRPL18 MRPS12 MRPS24 MYL12A NASP NDUFA11 NDUFS5 NDUFV2 NFKBIB NNAT NT5C3B OSTF1 PGD PKD2 PLA2G2E PMS2 POLD2 POLR3G PON2 PRKCB PRPF19 PRSS22 PSEN2 PSMA1 PSMA4 PSMB1 PSMB10 PSMF1 RABGAP1L RALBP1 RARB RBSN RCN1 RHOB RHOT1 RNF43 RPL23 RPL35A RPLP2 RTN3 S100A1 SDHC SERPINF1 SLC15A5 SLC1A4 SLC22A12 SLC25A3 SLC2A5 SLC3A2 SLN SNCG SNN SORL1 SOX4 SPP1 SPSB1 SYT2 TACR3 TENT5C TESC TFR2 TNC TRIM28 TXNDC17 TXNIP TYMS YBX1
Column: pnas.2322203121.sd15.xlsx-Sheet1-Unnamed_155

Genes (118): ABCC3 ACAA1 ACOT13 ADAM7 AFDN AK3 AMD1 ANAPC13 ANXA5 ARPC2 ASF1A ATF3 BOLA1 BST2 CACNG1 CAMK1D CCN1 CCRL2 CD82 CLIP2 CREG1 DAPK2 DDB1 DDX39A DNAJC19 EFNB3 EIF5A EPAS1 EPB41 EZR F10 FBXO34 FKBP3 GAS6 GDNF GPX4 GSTA4 H2AZ1 HOXD1 HR HSD17B10 IER2 IL6ST ITGA5 IVNS1ABP KCNC2 KIF23 LDHA LOXL1 MALL MAP6 MDH2 METRN MRPL19 MT-ND4 NANOG NDUFA7 NDUFB8 NDUFV3 NEGR1 NEK2 NME1 NQO1 OGA OSTF1 PDCD4 PHLDA1 PHLDA3 PIM1 PLA2G7 PPFIBP2 PPIB PSMB2 RACK1 RAF1 RBM3 RDH11 REEP5 RER1 RHOB RNF187 RNF34 RPL11 RPL13A RPL30 RPL35A RPL39 S100A1 SCAP SELENOM SERINC1 SERINC3 SERPINA1 SERPINE2 SLAMF7 SLC36A2 SLC37A4 SNN SOX2 SPHK1 SRPX SRSF2 STX1A TAP1 TBC1D9 TCEAL9 TCF25 TFRC TGFBR1 TNFAIP6 TPT1 TSPAN4 TUBB TXN UBC UCP2 UQCRB YPEL3
Column: pnas.2322203121.sd15.xlsx-Sheet1-Unnamed_156

Genes (122): ABHD14B ABRACL ACADSB ACTN4 ADAM8 AIMP2 ANAPC11 ANXA5 ASF1A BACH1 BLCAP BMPR1B CALU CBX1 CCND1 CNOT2 COQ9 COX4I1 COX5A CPOX CTSV CUL5 CXCR4 CYP51A1 DARS1 DCAF10 DHCR24 DHDDS EFNA1 EGR2 EPB41L4A ETF1 EXOSC8 F11 FBXO6 FDPS FN1 GAS2 GATA1 GFI1 GINS2 HNRNPU HOXD3 HPRT1 ILF2 ISOC1 KCNC4 KIAA0408 KNTC1 LIMD2 LSP1 MARCKS MFGE8 MRPS26 MT-ND4 MYL6 NAA38 NACA NAPA NDC80 NDUFC1 NDUFC2 NF1 NFIA PAM PDIA6 PHGDH PIN4 PLAAT3 PLAT PLEKHJ1 PNRC1 PRKCA PRR13 PSMB3 PSME1 PSME2 RACK1 RNF4 RPL31 RPL36 RPLP2 RPS12 RPS3 SAR1A SCARB1 SDCBP SELENBP1 SERBP1 SERINC3 SGMS2 SH3BGRL3 SLC3A1 SLC7A5 SMIM22 SMOX SNTA1 SNX2 SPHK2 SPINK4 SPSB1 SRSF3 SSB ST8SIA3 STARD6 STRN SULT1E1 TCF4 TENM1 TFRC TG TGFBR3 TGM2 THAP4 TM4SF5 TMEM123 TNFSF10 TNN TSTD1 TUBB UGT1A1 UQCRC1
Column: pnas.2322203121.sd15.xlsx-Sheet1-Unnamed_157

Paper: PMC11252802 (part 9 of 16)
